Paper: PMC3978161
Source: Rummagene, which extracts columns of genes from supplementary tables. Genes are given as human symbols even where the study used another organism, and not in the table's order.

Column: 13238_2014_Article_31.pdf-1-KDM1A
Genes (5): KDM4C, KDM3A, KDM4B, KDM4A, KDM3B
